Paper: PMC12468763
Source: Rummagene, which extracts columns of genes from supplementary tables. Genes are given as human symbols even where the study used another organism, and not in the table's order.

Column: pone.0330624.s010.xlsx-Sheet1-Unnamed_2; pone.0330624.s010.xlsx-Sheet1-Unnamed_3
Genes (125): AKT3, ATG12, ATG2B, ATG3, ATG5, ATG9A, BCL2, BCL2L1, BID, BNIP3, CAMKK2, CASP3, CASP8, CCND1, CCND2, CCNE2, CCNG1, CDK1, CDK4, CDK6, CDKN1B, CHRM2, COL4A1, COL6A1, CSF3R, DDB2, EGF, EGFR, EI24, EIF2AK4, EIF4B, EIF4E, EPHA2, ERBB4, FADD, FAS, FGF10, FGF2, FGF5, FGF7, FLT1, FLT3, FN1, FOXO3, GHR, GNG10, GNG12, GNGT1, HIF1A, HSP90AA1, IFNAR2, IGF1, IGF1R, IGF2, IRS2, ITGA1, ITGA4, ITGA5, ITGA6, ITGA8, ITGB5, ITGB8, KITLG, KRAS, LAMA1, LAMA3, LAMC1, LPAR1, MAPK1, MAPK8, MAPK9, MCL1, MDM4, MRAS, MTOR, MYB, NTRK2, PDGFD, PERP, PIK3C3, PIK3CA, PIK3CB, PIK3CG, PIK3R5, PKN2, PPP2R1B, PPP2R2A, PPP2R2B, PPP2R5E, PRKAA2, PRKACB, PRLR, PTEN, RAB1A, RAB39B, RCHY1, RPS6, RRAGA, RRAGC, RRAGD, RRAS2, SGK2, SGK3, SIAH1, SMCR8, SOS1, STEAP3, STX17, THBS1, THBS4, TLR4, TNFRSF10A, TNFRSF1A, TNR, TP53INP2, TRAF6, TSC1, VEGFB, VEGFC, WDR41, WIPI1, YWHAE, YWHAG, YWHAH, ZMAT3
